Gene lists read by software from the paper's tables and supplementary files (Rummagene). Names were converted to human gene symbols, whatever the organism studied; row order is not kept.

Genes (20): CDK4 CDK6 CDKN2A CDKN2B EGFR KMT2C LRP1B MDM2 MDM4 MET MYC NKX2-1 PIK3CA PTEN RB1 RBM10 SDHA SMAD4 TP53 WRN
Column: 41392_2025_2481_MOESM1_ESM.docx-5-Alterations_a

Paper: PMC12669594
